Gene lists read by software from the paper's tables and supplementary files (Rummagene). Names were converted to human gene symbols, whatever the organism studied; row order is not kept.

Genes (5): GLS, TSHZ1, GAA, DOCK11, CGA
Column: viruses-14-01505.nxml--Kozak_Context

Paper: PMC9322171
